Paper: PMC6116929
Source: Rummagene, which extracts columns of genes from supplementary tables. Genes are given as human symbols even where the study used another organism, and not in the table's order.

Column: pone.0202160.s007.docx-0-Gene_Symbol
Caption: first among those upregulated by LAM (S6 Table), while it was downregulated by ETEC (**S5 Table**)  Statistically significant genes (false discovery rate, P<0.05) for the pairwise contrast ETEC vs. CTRL, ordered for fold change.n.a.: not assigned.(DOCX)  Click here for additional data file
Genes (244): A1CF, ABCB10, ABCC3, ABCG5, ABHD4, ACAD11, ACOT12, ACSF2, ACVR1C, ADTRP, ANKH, APOC3, APOM, AQP10, AQP7, AQP8, AREG, ARG1, ARHGEF19, AS3MT, ASAH2, ASNS, ASPA, ASS1, ATL2, ATRN, AVPI1, BAIAP2L2, BATF2, BCL2L15, BCO1, BDH1, CA12, CA13, CAT, CBLC, CCL22, CCL28, CCL8, CD274, CD302, CD69, CD8B, CERS6, CHI3L2, CISH, CLDN15, CLEC2B, CRELD2, CTDSPL, CUBN, CXCL10, CXCL11, CXCL2, CXCL8, CXCL9, CYBRD1, CYP27A1, CYP39A1, CYP8B1, DGAT2, DNAJB11, DNAJC12, DPEP1, DSC1, DUOX2, DUOXA2, EDA, ENPP2, ENPP7, ENTPD8, EPHX2, ERBB2, EVA1A, EXPH5, FAAH, FAM111A, FAXDC2, FBP1, FBP2, FBXO48, FHDC1, FRMD1, G6PC1, GAL3ST1, GBP1, GBP2, GBP4, GBP5, GCNT3, GCNT4, GDA, GDPD1, GFPT1, GMPPB, GNPNAT1, GOT1, GPR155, GPRC5A, GPRIN3, GPT, GPT2, GPX2, GRB7, GSDMC, HAAO, HIGD1A, HMOX2, HP, HSD17B2, HSD17B6, HYOU1, IDO1, IFIT2, IFITM1, IL1A, IL22, IL2RA, ITIH4, ITPR2, IYD, KCNJ13, KLHL13, LEAP2, LIPG, LPL, LRAT, LTF, MANF, MAOA, MEP1A, MMP12, MMP13, MMP3, MUC4, MYLIP, NAT8, NCKAP5, NIPSNAP1, NOS2, NOX1, NR1I3, NRG1, NT5E, NUCB2, OSR2, PAPSS2, PARP15, PCK1, PCSK4, PDCD1LG2, PDE8B, PDZK1, PGCKA1, PHOSPHO1, PHYH, PIPOX, PLA2G12B, PLA2G2D, PLEK, PMM1, PNP, PPARG, PRAP1, PRLR, PRR15, PSPH, PTER, PTPRQ, PTPRR, RAPGEFL1, RBP4, REG3G, RETREG1, RGN, RND1, RNF144A, RNF39, RTKN, S100A9, SCARB1, SDF2L1, SDR16C5, SEC14L2, SERPINI1, SESN2, SFTA2, SGK1, SGPL1, SLC10A2, SLC13A1, SLC15A1, SLC16A10, SLC22A13, SLC22A4, SLC24A4, SLC25A27, SLC25A45, SLC26A11, SLC26A6, SLC27A2, SLC28A1, SLC28A3, SLC2A2, SLC2A7, SLC35F5, SLC37A4, SLC51A, SLC5A1, SLC5A12, SLC5A4, SLC5A9, SLC6A14, SLC6A4, SLC7A11, SLC7A8, SOCS1, SOCS3, SPG21, SPP1, ST6GALNAC1, SYNE4, TAP1, TBC1D30, TFEC, THRB, TMEM140, TMEM229B, TMEM252, TMEM37, TMEM72, TMIGD1, TMPRSS15, TNIP3, TRPA1, TSKU, TSPAN1, UNC93A, UPP2, USP2, VNN1, WARS1, ZBBX, ZNF514

Column: pone.0202160.s011.docx-0-Gene_Symbol
Caption: dendritic cells [27], was ranked seventh in the list of the most up-regulated genes (**S9 Table**)  Ordered list of the first ten statistically significant genes (false discovery rate–FDR-, P<0.05) up-regulated in CA treated pigs, compared to SA pigs.(DOCX)  Click here for additional data file
Genes (10): C4BPA, CCL5, CCR9, CD2, CD3E, CD96, ITGAE, TBC1D4, TRAT1, ZNF215

Column: pone.0202160.s008.docx-0-Gene_Symbol
Caption: dipeptidase 1 (Renal) (DPEP1) was the gene ranking first among those upregulated by LAM (**S6 Table**)  Statistically significant genes (false discovery rate, P<0.05) for the pairwise contrast LAM vs. CTRL, ordered for fold change.n.a.: not assigned.(DOCX)  Click here for additional data file
Genes (30): CA13, CA4, CALB1, CCL24, CHST4, CPNE8, CPO, CUBN, DPEP1, DUOX2, EDA, FOLH1, GPR15LG, HOMER2, OTOP2, PHYHIPL, PLB1, PPP1R3C, RNF152, RNF180, SATB2, SATL1, SLC13A1, SLC1A1, SLC26A3, TMEM252, TMEM61, TMIGD1, TMPRSS15, XPNPEP2
